Gene lists read by software from the paper's tables and supplementary files (Rummagene). Names were converted to human gene symbols, whatever the organism studied; row order is not kept.

Genes (24): AKT3, ALOX15, ANGPT1, ASPH, ELAVL1, HMOX1, KDR, KEAP1, MAFB, MCL1, OGT, OXR1, PIK3CA, PTEN, RAPGEF3, SIRT1, SLC2A4, SOCS3, TIMP3, TLR4, TRAF3, UCP2, VDAC1, ZEB1
Column: ijms-20-05423.nxml--Target_Gene
Caption: autoimmune attack on beta cells. Thorough reviews have been written on this topic [46,114,115,116]. **Table 1**  Selected PubMed articles describing miRNAs in diabetic oxidative stressPIK3CAUCP2, MUC17, UBE2ISOCS3-UCP2PGC-1βKEAP1NRF2TIMP3PGC-1αSIRT1ALOX15EPAC1PTENGLUT4TLR4PTEN, CDC42ZEB1OGTHMOX1SIRT1, FOXO1, eNOSSIRT1, SODRhoA/Rho kinaseKIRT1, FOXO1, NRF2, SOD2, PPARAOXR1AKT3VDAC1CASP3, MFN2TRAF3VEGFR2SHC1, SEMA6A, TSP-1, TSP-2KEAP1, TGFβ1/2ASPHANGPT1ELAVL1IGF1R, MTORMAFBMCL1TTPLypla 1(In silico analysis) AGE- and RAGE-related genes

Paper: PMC6862492
